Source: Rummagene, which extracts columns of genes from supplementary tables. Genes are given as human symbols even where the study used another organism, and not in the table's order.

Genes (1611): INTS3, ELAC2, RPS2, UBE2L3, PRIM1, NOP2, LSM14A, SWT1, MRPL39, RBM45, ZC3H15, STRBP, EIF4H, ZNF638, PRPF3, DNMT3B, DHX16, MAZ, UPF2, SF3B4, KRR1, MRPS18C, RPL39, PIN4, ZC3H14, PDIA3, DDX17, LSM3, BCCIP, RPL5, GLRX3, MRPS2, ADK, SCAF11, EXOG, PAIP2B, YRDC, FASN, EIF2A, WDR36, AGO3, SNRPE, RBM15, G3BP1, PTCD3, EIF4E2, DDX47, PNRC2, THUMPD2, SLC3A2, ZNF473, TSLIG3A, SLU7, RPL11, RPS28, HSPD1, KHDC1, WDR75, PQBP1, THOC2, UTP14A, DHX57, KRI1, MRPL46, TSNAX, ZC3HC1, XAB2, TXNL4A, MRPL32, RRP7A, RPUSD1, SIDT1, NOL8, BMS1, SETD1A, MRPS5, LARP6, PAIP2, PTGES3, DIS3, SMN1, RPUSD3, DIS3L, PPRC1, NXF1, ZNF239, PNN, RPL26L1, MRPL38, ZC3HAV1, MANF, NARS1, DMGDH, STRAP, PRKRA, CDC42EP4, UBAP2, CNOT6L, APEH, MRPS9, PUS10, PTBP2, ILF3, ALKBH8, EIF3E, UBTF, FASTKD1, MRPS22, ABCE1, UTP15, ABT1, RPS15, FARSA, RBMS1, RPS18, DDX41, ACTN4, UBA1, CSTB, THOC1, LAS1L, MRPL49, GNL1, TIPARP, UBFD1, ZCCHC2, MRPL52, RPL7A, EIF1, RRP1B, SF3B3, C11orf68, EBNA1BP2, PSPC1, FBL, LUC7L, DDX3Y, IFIT1, NOP14, NOC4L, POLR2A, NOB1, CLK3, RARS2, NPM1, CNOT8, QRSL1, CPEB2, EIF2AK4, SLBP, MTIF2, MTHFSD, ENO1, RBMXL1, PEG10, SUZ12, RPP21, RPL31, TENT4B, XRCC6, ZCCHC8, CNP, RPS20, SF3B5, C1orf35, UTP3, UPF3B, SUPT5H, TUT7, U2AF1, PARK7, FAM120C, TRMT44, CMTR1, SSU72, RPS21, SIDT2, TRNT1, APOBEC4, CAVIN1, RPS16, PELO, DARS2, CSTF3, DDX52, GEMIN5, URB1, RBM34, BRIX1, DDX10, EZR, RTCA, SNRPD3, SNRNP40, GTPBP2, NCBP1, SMAD6, CKAP4, NOCT, CACTIN, RIOK3, GRN, DDX20, PES1, EXOSC9, MRPS16, NSUN5, EXOSC10, SETX, UBA52, PIH1D1, NOP9, CDC5L, CPNE3, DZIP1, MRPS27, RPS12, SNRNP25, RPP40, PUM1, RAVER2, MRPL34, EZH2, DZIP1L, PPIB, SKIC2, RBM8A, RPL36AL, HARS2, ADD1, IPO7, PRPF40B, ALYREF, CPSF2, RPL35A, EIF3G, IREB2, INTS6, TARBP1, YBX3, CSTF2, HNRNPM, RNASEH2C, PRPF31, POLR2G, NOC3L, TENT2, SRRM1, RNH1, UBAP2L, ZMAT5, EIF2B2, IFIT5, RPUSD2, NOC2L, RPS3, TARS3, EEF2K, KAT8, TEFM, FYTTD1, ATP5F1A, HSP90AA1, RPS17, PSIP1, FUBP1, IMP4, PNPT1, CEBPZ, INTS1, PARP1, PTPN1, NONO, SYNE1, RNASEH2B, NHP2, ERI1, ZC3H8, HNRNPH1, LRPPRC, GPATCH8, SNRPA, DDX23, TXN, NME1, APOBEC3G, FASTKD3, DIMT1, MRPL54, MRPL37, EEF1E1, RPS19BP1, POLR2J, DDX42, AIMP2, PRPF4, YTHDF3, GLE1, H4C8, GTPBP10, FTSJ1, RBM10, ZC3H13, SCAF8, POLR2L, TAF15, N4BP1, CTIF, PRP4K, EED, SRBD1, CHERP, EIF4ENIF1, NOP53, INTS8, MRPL53, ALDH6A1, NARS2, ESF1, CWF19L2, ANGEL2, ZNF346, API5, AFF1, RPL10A, TRMT10A, RNPS1, TDRD3, PRRC2C, EXOSC3, TYW1, MRPL42, ZC3H3, TSLIG3B, EIF2AK3, EIF2S2, RDM1, RPS4X, RPS10, MRPL13, ZC3H11A, RBMX2, RBM6, MRPL20, FDXACB1, LARP1, DDX28, TEP1, SHQ1, DDX49, WDR43, SNU13, TRMT2B, MECP2, AGFG1, SF3A1, SUPT16H, ASH1L, ALDH18A1, HSPA9, TXNL4B, CALR, AEN, PLD6, RIDA, DDX31, EIF4E3, C1orf52, CRYZ, SRSF2, IARS1, CSRP1, HNRNPR, SNTB2, MPHOSPH10, ZCCHC9, MDH2, HARS1, EXOSC1, EIF4G1, YTHDC1, USB1, SERBP1, RPUSD4, SAMSN1, SNRPG, METTL2B, CPSF1, RBFOX2, CNOT4, FASTKD5, CORO1A, PUS3, RBM44, CARS2, MBNL3, DIAPH1, HABP4, RPP30, LUC7L3, GCFC2, CLASRP, FRG1, CDC40, FASTKD4, R3HDM2, NOLC1, NSUN4, RPS13, RDX, LGALS3, PPIH, CD2BP2, LSM2, LSM6, MSL3, RBM5, FSAF1, GUF1, AFF2, DNAJC2, DDX6, SRP54, MRPL3, SAFB, EXOSC6, SAP18, ELAVL4, EIF5B, MRPL36, DHX37, UTP14C, MRPS24, IMMT, TST, SLTM, MTFMT, SNRPD2, PPAN, DYNLL1, EEF1A1, ERAL1, DNMT1, MRPL19, FKBP4, HMGB2, RPS9, METTL25B, NSA2, S100A4, ZFP36L1, BOP1, MEX3D, DYNC1LI1, CSTF1, EEFSEC, RAN, RPS19, MCTS1, RPL22, TSEN34, RBM23, HNRNPA1, RNGTT, LARP1B, DCPS, PA2G4, DHX38, SETD7, KPNB1, PATL2, RBM41, STAU2, TLR7, FXR1, ESS2, THUMPD3, NUFIP2, HNRNPA3, GEMIN4, SLIRP, UTP4, HELZ2, MRPL18, NKRF, IPO11, MRPL2, AKAP1, MRPS18B, SART1, H1-2, CELF2, MTRF1L, AARS1, RBM25, TARBP2, ZNF385A, CNBP, MSI2, YBX2, DDX18, SF3A3, VARS1, MRPL12, FASTK, U2AF1L4, HEXIM2, NIP7, METTL2A, SF3B2, BICC1, NOA1, UPF1, SRSF3, KRT18, EIF4E, DAP3, ALKBH5, NMD3, SRFBP1, CLK1, PAIP1, SYF2, METTL14, FIP1L1, DUS1L, CCNT2, ATXN1L, UCHL5, MRPL43, SMG9, CCDC47, DNTTIP2, SKIC8, PYM1, FARSB, POLR2I, PURG, PWP2, C2orf15, INTS6L, DICER1, OAS2, ANKRD17, C1D, IGF2BP3, GFM1, MAK16, IMP3, EDC3, IPO5, SRSF12, SRP72, SMG5, ZC3H12B, SNRPB2, HLA-A, CTU2, ZC3HAV1L, ELAPOR1, RPL7L1, EIF2B4, LSM7, SRP14, LSM14B, PABPC5, FAM120A, PARN, PCBP4, U2AF2, GRSF1, PCBP3, MRPL22, RNASE6, IPO4, EIF4B, TASOR, LCMT2, RCL1, RPL4, VARS2, ZC3H12D, EXOSC5, SCAF4, WDR12, RPS26, TARS2, TNS1, RBM22, DHX40, SSRP1, PUM3, RPS14, MFAP1, TRIM21, FCF1, PRPF19, EIF3L, PINX1, PDCD7, CTNNA1, RALY, PHAX, MTREX, RAMAC, GTPBP3, WDR5, RAVER1, PAN2, PRPF38A, MRPL15, TRMT61A, CSTF2T, MAP4, RPS8, LSM10, RPF2, ARCN1, RPL7, ZNF622, FAM32A, RPS27A, PHF5A, TGS1, DUS4L, POLR2B, UNK, SRP68, BCLAF1, RPL21, RNASEH1, ZC3H18, YTHDF2, SMAD9, APEX1, APOBEC3C, PPIL3, TSEN2, SON, RRP9, RNASE3, TRMT5, SARS2, MRPS28, CNOT1, NUTF2, INTS2, TDRD10, LRRC47, GEMIN2, URB2, TCERG1, MRPL27, DDX50, CCAR1, GPKOW, SF1, MRPL16, RNASEH2A, TES, DHX36, ENDOV, NUDT16L1, RPL17, PRPF39, POLR1E, FLNA, TSLIG3C, PKN2, RBM27, NUP153, TIA1, CIRBP, ABCF1, MRPS11, SNRPD1, TRMT6, MOV10, PHF6, SPOUT1, DDX60L, RPL22L1, CHTOP, DDX27, TDRD1, RPL23A, PSTK, ATXN2L, NUP42, CAPRIN1, ZCCHC7, MTO1, TFAM, IFIT2, HSP90AB1, UTP20, SAMD4B, ZCCHC14, SNUPN, UPF3A, CELF4, GPATCH1, DDX19A, POLR2J3, SCG3, PSMA1, EIF1AY, MYBBP1A, RPL15, CWF19L1, WDR4, SSBP1, FAU, TNPO2, RIOK1, RPP38, SMAD5, SEC63, TRMT11, SARNP, KMT2C, DDX56, LSM5, ZNF326, RPS27L, BRCA1, RPS11, RPL13, TENT4A, OAS3, RPL19, TSEN15, PRKDC, YARS1, TRMT13, GPATCH4, DDX5, EIF1AX, PARP4, GEMIN8, SNRNP200, ERI3, ZC3H7B, UTP25, DBR1, CNOT9, NOP56, METTL5, POP4, CPSF4, DDX3X, SLC4A1AP, PPP1R10, NOP10, DHX32, TRMT1, LYAR, MRPS34, SYMPK, NDUFV3, RTN4, DHX35, UTP6, PSMC1, RPS4Y1, QKI, PRPF40A, TSR2, PURB, SRSF4, CWC25, TMSB4X, CCDC9, TPD52L2, TYW2, C1QBP, RNPC3, SBDS, XPOT, RPL27, RCC1L, STAU1, RPL39L, NAF1, BUD13, TDRKH, DUS2, RPF1, MRPS6, MRPS31, AFF4, RIOK2, EIF2S1, LIN28A, GNL3, GRWD1, RPL36, POLRMT, RSRC1, DDX54, KARS1, NOL10, PARP12, HADHB, CMTR2, RBMX, HSPB1, PTBP3, POLR2D, RBM33, NQO1, CCAR2, ACO1, SMAD2, LTA4H, R3HCC1L, TLR8, MTRFR, DYNC1H1, POLR2K, MEPCE, U2SURP, NAA15, BTF3, IGF2BP2, FLYWCH2, SAMD4A, ENOX1, DHX15, BCLAF3, RUVBL1, SAMHD1, TPT1, DNAAF2, SNIP1, CPEB4, SPEN, HEXIM1, TRIM25, GTPBP1, CDK9, L1TD1, PRORP, PTCD1, TRA2A, TRMT1L, TNRC6C, TNRC6B, CAST, TFB1M, URM1, THOC5, MAGOHB, MRPS26, RRP8, TDRD7, RBM19, HNRNPUL1, ELAVL1, DALRD3, WARS1, APOBEC2, TRMT10B, HDGF, RSL24D1, LONP1, KHSRP, HNRNPA2B1, RC3H1, SRSF5, INTS12, PEBP1, MRPL51, SUPT4H1, CNOT6, SUPT6H, NVL, EIF2S3B, EIF5, KIF1C, MRPS23, YTHDF1, RUVBL2, SURF6, WRAP53, ZNF579, PRPF8, RNASET2, USP36, NPM3, METTL1, SMAD3, PCF11, TRAP1, HSPA8, SRSF8, RBM14, MBNL1, HNRNPH2, THRAP3, RANBP17, NCBP2, NSUN2, PRPF6, XRCC5, TAF9, DUSP11, NANOS1, RPS23, RBM3, PUS7L, GANAB, ENOX2, ZC3H12A, ESRP2, CMSS1, PELP1, PDCD11, RBM18, NUFIP1, MEX3A, MRPS25, EIF4A1, DIS3L2, UHMK1, PUS7, DHX29, UBE2I, PPHLN1, SECISBP2, EIF4A3, MRPL33, CARS1, ADARB2, ILF2, CHLSN, MRPS21, ZCCHC3, ETF1, DDX39A, DDX59, SEC61B, PARS2, XRN2, TCF20, MKRN3, IFIH1, PRDX1, NELFE, SFPQ, SUGP1, RBM7, AKAP8L, SRRM2, INTS9, ZC3H12C, PIH1D2, STIP1, SLC25A5, ISG20L2, CISD2, TNRC6A, GTF2F1, YWHAE, CCDC124, EIF3D, DCP1A, H1-5, LSM12, P4HB, PPIL4, MRPS15, PABPC1, DRG2, PIWIL4, RBPMS, SETD1B, RTRAF, XPO6, RRP36, ERN1, RANBP6, TRDMT1, MRM2, INTS4, LARP7, MRPS7, RPL38, PUSL1, TARS1, LARS2, WDR3, CRKL, EIF2B3, EIF3B, TRIT1, ZNHIT6, GOLGB1, FXR2, MRPL50, WDR83, LARS1, TUT4, PRRC2A, RPN1, PATL1, ZRSR2, PDCD4, CCDC86, SND1, SRSF7, AATF, TRUB2, SCAF1, UNKL, DDX55, GTF2E2, HINT3, REXO2, GATC, DGCR8, DDX21, MPHOSPH6, DEK, IPO13, UTP23, TYW3, RC3H2, RIGI, EEF2, TSEN54, HLTF, R3HCC1, EIF3K, ZNF106, RPL30, WBP4, SEPSECS, TOP1, PNO1, NOL7, BARD1, RBM28, RPL18, SMG8, TRPT1, TDRD9, DUT, XPO4, TRIM56, ANKHD1, PABPC4, KHNYN, CWC22, MRPL41, MRPL45, KHDRBS2, HENMT1, XPO5, ZC3H6, CPEB3, TNPO1, NSRP1, TUFM, HNRNPL, TFIP11, AIMP1, EXOSC8, CWC27, RP9, ZFP36L2, SF3A2, ACAA2, LARP4, TSR1, HNRNPF, SNRPF, DXO, ERI2, EIF2D, CPSF6, SMG7, MRPS12, RPL37A, SF3B1, CLK2, RPL34, TRMU, TSN, PRR3, RNASEK, SMAD1, RO60, LSG1, GAPDH, GSPT2, MEX3C, PUM2, SEC23IP, EIF3I, MRPL10, DCP2, QTRT1, MRPL11, PRPF38B, YWHAZ, PLRG1, EIF2AK1, PABPC1L, MKRN2, TFRC, EIF4G2, ADAR, SPATS2, ANGEL1, HNRNPDL, MRPS35, CNOT7, RNASE4, RPL32, USP10, RPL13A, RPL24, IARS2, DARS1, EWSR1, ATXN2, PPIA, RAE1, RANBP2, DHX33, PTRH2, HNRNPK, NOL3, DCP1B, MRPL28, ZMAT3, ZC3H10, RBM17, TIAL1, MRPL21, AGO1, NAA38, RPS29, TBL2, MRPS30, TRA2B, DROSHA, POLDIP3, RPL10, FUS, AQR, UTP18, PTRHD1, SRP19, POP1, EIF5AL1, PAN3, NGDN, EEF1AKMT2, GAR1, CHD2, FUBP3, BAZ2B, TFB2M, STN1, H1-0, PPARGC1B, POLR2E, MTIF3, HELZ, CANX, FMR1, RPL23, ARL6IP4, PSMD4, BAZ2A, POP7, SRSF10, MTPAP, REXO1, EIF3H, HNRNPUL2, EDC4, ZMAT2, METAP2, CLP1, EIF2B5, RBM38, ZC3H4, MKI67, RRP12, TOE1, EIF6, HUWE1, LRRFIP2, LRP1, RNASE8, EIF3M, PTBP1, RNASEL, MRPL4, PABPN1, RPSA, PTCD2, LSM11, NFX1, GNL2, OAS1, HNRNPC, SUGP2, MRPL40, SAFB2, DDX60, PSMA6, SSB, SRSF9, RPL37, TDRD6, NUCLEOLIN, TYW5, EIF2S3, EARS2, MTDH, RNASE2, EIF5A, EIF2AK2, HTATSF1, RBM15B, ZFC3H1, EDF1, NCBP3, LRRFIP1, CRNKL1, RRBP1, IFIT1B, USP39, FKBP3, TWF2, TUT1, SMAD7, PKM, MRTO4, RPL18A, RPL27A, RNMT, RPP14, PHRF1, TRMT112, AARSD1, NOL11, SECISBP2L, MVP, DDX24, FNDC3B, RBM12B, RPL41, TRUB1, RBM4, FTSJ3, FARS2, YTHDC2, TSR3, XPO1, NPM2, AFF3, MRM3, AARS2, CNOT10, ELAC1, WDR6, KHDRBS3, CLK4, RPL36A, RPL26, ADARB1, CNOT3, LSM1, RPGR, EIF4A2, SUPV3L1, PUS1, YARS2, DHX30, USO1, TTF2, ANXA2, AKAP8, RBM26, INTS5, MTG1, NOSIP, SMAD4, RPS25, TPR, SNRPN, MRPS10, NAP1L4, KNOP1, FNDC3A, APTX, ISG20, NIFK, RNF113A, MARK2, GEMIN6, MIF4GD, NOP58, LLPH, SNRPC, EXO1, TBL3, RPS6, EFTUD2, THOC6, SART3, EIF3CL, RBM43, RPP25, DDX46, XRN1, GRB2, REXO4, METTL3, EIF3C, DNAJC21, NSUN3, PURA, CPSF7, RBM42, KGD4, AAR2, DDX39B, SRP9, CAPRIN2, BZW2, RPL6, DHX8, COA6, PPARGC1A, MARF1, SNRNP48, WARS2, EPRS1, EEF1D, MARS2, EXOSC4, ISY1, PPP1R8, SUB1, MRPS17, SMG6, HDLBP, RBM47, SNRNP70, SRSF1, RPS15A, CCT4, SNRPB, SRSF11, TRIM71, MRPS14, HNRNPH3, SNRNP27, UTP11, MRPL1, MTRF1, TARDBP, GFM2, MRPL48, AHNAK, BCDIN3D, DAZAP1, PDE12, STXBP1, RARS1, TRMT2A, CARHSP1, HBS1L, DUS3L, TRMT61B, GTPBP4, PAPOLA, RBM39, RBM48, EMG1, ALKBH1, ANG, MRPL44, SRPK2, RPL8, NYNRIN, BYSL, TRMT10C, KTN1, GNL3L, LRRC59, GTF3A, SYNCRIP, RPL28, RPL9, DDX43, MKRN1, TLR3, YBX1, YWHAG, SRSF6, CCNT1, RRP15, RPS24, HNRNPD, CELF1, DENR, ZNF768, ZNFX1, SLC16A3, MRPL17, DDX51, PAPOLG, EIF2B1, BST2, CSDE1, SFSWAP, SUMO1, HERC5, SMG1, COL14A1, CLNS1A, TRIP6, HNRNPU, RSL1D1, INTS11, SNRNP35, PABPC3, EXOSC2, PCBP1, RPL35, NXT2, NOL9, SUCLG1, NSUN6, R3HDM1, NGRN, MRPS18A, RBM11, SPATS2L, PPIG, EXOSC7, NUSAP1, POLR1G, CPSF3, EIF3J, EEF1B2, HNRNPA0, CCDC59, HSPE1, NAT10, XPO7, EIF1AD, RTCB, NUDT21, AGO4, DHX58, HMGB1, AUH, AGO2, MRPL58, SERPINH1, IGHMBP2, RPS7, PUF60, FSCN1, ARHGEF28, CCT6A, ZCRB1, SRA1, KIN, DDX19B, RTF1, MRPS33, THUMPD1, SNW1, RPLP1, SRRT, LSM4, ZGPAT, RPS27, CHD3, RPLP2, IFI16, CWC15, ZYX, RBM4B, MRPL14, NOVA1, SREK1, THG1L, CDK5RAP1, RPS5, HNRNPLL, MBNL2, CNOT2, RPL14, INTS7, SNRPA1, NOL12, IPO9, SMNDC1, LARP4B, CASC3, HNRNPA1L2, CNOT11, DKC1, LGALS1, RRP1, MRPL47, MRPL30, NOL6, DRG1, MATR3, NOP16, THOC7, FAM120B, MEX3B, NXT1, PDIA4, PIWIL2, DNAJC17, RPL3, TRNAU1AP, IFIT3, APOBEC3F, RBMS2, DZIP3, RACK1, ATXN1, PCBP2, OASL, KHDRBS1, RCC2, RPLP0, THOC3, PPIE, ZCCHC24, RPP25L, DHX34, PRPF18, C14orf93, RRS1, MRRF, ZCCHC17, PRRC2B, MYEF2, ACIN1, TENT5A, WDR46, POP5, FASTKD2, ADAT1, CCDC9B, GEMIN7, EIF4G3, NSUN7, ZC3H7A, RPS3A, ZFR, SRPRA, MAGOH, METTL16, IPO8, MRPL23, TNPO3, MRPL55, RPL12, DHX9, CCDC137, POLR2H, INTS10, ARHGEF1, NUDT16, BZW1, ATP5F1C, DCAF13, G3BP2, ZNF598, ADAT2, MRPL35, ZRANB2, REPIN1, NOM1, RBM12, QTRT2, EIF1B, HEATR1, MRPL24, ZFP36, EIF3A, FTO, GSPT1, PLEC, DDX1, ASCC1, TSFM, HNRNPAB, MRPL9, FDPS, RPL29, PPWD1, TCOF1, EIF5A2, RBBP6
Column: Table_6.xlsx-HSC_MONO-Symbol
Caption: rate (FDR) <0.05; ≥1.2 log2 fold change was considered for HSC and CMP comparison) (**Supplementary Table 6**)  Click here for additional data file

Genes (109): TDRD1, TFRC, SERPINH1, PRPF40B, MEX3B, REXO2, ELAVL4, DDX31, HLTF, DZIP3, POLR1E, GPATCH4, LSM11, FKBP4, RPP40, LSM2, GSPT2, WDR4, PLD6, METTL1, TSEN2, IARS1, ZC3H12B, ZC3HAV1L, RRP15, DKC1, TRIP6, TDRKH, DNMT3B, MYEF2, SMAD9, C2orf15, PAIP2B, UTP20, RCL1, KHDRBS3, ZNHIT6, ALDH18A1, TARBP1, COL14A1, RBM11, ZC3H12C, RBPMS2, MSI2, NAT10, IPO11, CMSS1, NSUN6, HSPD1, PURG, TNS1, STXBP1, PSIP1, HSP90AB1, PCBP3, TRIM71, DUT, ZNF239, TLR3, KRT18, BZW2, URB1, ADARB2, NPM2, GEMIN5, PRIM1, MEX3A, GEMIN8, BICC1, HSPB1, TRMT11, MRPL1, PEBP1, EXO1, CSTF2T, NOC3L, KHDRBS2, ENOX1, TRMT5, RBPMS, NPM3, DZIP1, ADAT2, EZH2, PUS7, FSCN1, H1-0, NSUN7, NARS2, DNAAF2, NUFIP1, SPATS2, RBFOX2, PABPC5, PARP1, H1-2, STRBP, FBL, RNASEH2A, HABP4, KHDC1, MRPL50, RANBP17, ARHGEF28, RAVER2, NYNRIN, AFF3, NPM1, NME1
Column: Table_6.xlsx-Clusters-Cluster_1
Caption: rate (FDR) <0.05; ≥1.2 log2 fold change was considered for HSC and CMP comparison) (**Supplementary Table 6**)  Click here for additional data file

Genes (87): KIF1C, ZC3H12A, OAS1, SAMSN1, TLR8, PLEC, LGALS3, ZMAT3, MRPL28, SMAD7, RRP12, ZFP36, PKM, OASL, CKAP4, RNH1, CSTB, TUT7, IFIT1, TWF2, ANXA2, ARHGEF1, CORO1A, MVP, RBM47, MSL3, SNTB2, FLNA, CAST, SAMHD1, RRBP1, ERN1, CLP1, POLR2E, TDRD7, RNASE4, PPARGC1A, WARS1, OAS2, TDRD9, TEP1, LRP1, RBMS1, SRA1, SAMD4A, RNASET2, LGALS1, ANG, TLR7, CPEB2, IFIT3, GRN, RBM38, IFIT2, DUS2, HELZ2, ZCCHC24, AGFG1, RNASE6, AGO4, TDRD6, TSLIG3C, REXO1, FNDC3B, ZFP36L1, SWT1, CPEB4, MARK2, RRP1, EIF4E3, ZNF106, S100A4, TMSB4X, DICER1, L1TD1, USB1, AHNAK, CDC42EP4, LSM10, CLASRP, ZNF385A, SIDT2, NUDT16, HNRNPLL, SETD7, SLC16A3, GRB2
Column: Table_6.xlsx-Clusters-Cluster_2
Caption: rate (FDR) <0.05; ≥1.2 log2 fold change was considered for HSC and CMP comparison) (**Supplementary Table 6**)  Click here for additional data file

Genes (12): MANF, MAEL, BRCA1, NXT2, RPL39L, CALR, TERT, TRMU, DNMT1, MRTO4, SNRNP25, NXF3
Column: Table_6.xlsx-Clusters-Cluster_3
Caption: rate (FDR) <0.05; ≥1.2 log2 fold change was considered for HSC and CMP comparison) (**Supplementary Table 6**)  Click here for additional data file

Genes (12): RNASE2, DCPS, TENT5A, AFF2, PIWIL4, WRAP53, RNASE3, CTU2, DDX39A, P4HB, NAA38, TST
Column: Table_6.xlsx-Clusters-Cluster_4
Caption: rate (FDR) <0.05; ≥1.2 log2 fold change was considered for HSC and CMP comparison) (**Supplementary Table 6**)  Click here for additional data file

Genes (1722): RPL10, ISG20L2, CMTR2, TRMT1L, NOL7, DAP3, SPATS2, RPGR, DAZ3, HEXIM1, TAF9, CSDE1, SETD7, TYW1, DIAPH1, GEMIN6, R3HDM2, SIDT1, CLNS1A, FTSJ3, CNP, PCBP4, ZC3H11A, DCAF13, YTHDC1, SNRNP35, STRAP, RNASEH2B, GLE1, POP5, RPS20, CAST, NUFIP2, PRPF8, PAIP2B, SNRPD3, AKAP8, PRDX1, MRPS33, TNRC6A, GEMIN5, MRPS15, MAGOH, RBM43, SSB, SMAD2, AARSD1, TYW3, BCLAF1, DCP1B, IFIT2, RTRAF, RBM33, URB2, TDRD12, ZNFX1, EIF3J, H1-0, LRP1, TIAL1, TYW5, KHDC1L, FDXACB1, HUWE1, TNRC6C, NOP58, POP7, METTL1, XRN2, R3HDM1, HEXIM2, SUPV3L1, SNRNP27, HSPA9, CCNT1, SNRPD1, SRRM3, RAE1, RNASE9, METTL2B, DDX23, TXNL4B, OAS2, EIF1B, IFIH1, MFAP1, TSLIG3B, UTP25, RPL24, ZNF385A, PTRH2, INTS1, PIH1D1, PLEC, DDX19A, NHP2, MRPS7, NONO, GOLGB1, RBM10, CTIF, ZCCHC2, ALKBH8, A1CF, HDGF, TARS2, RPP14, ZC3H12C, IMP4, CDK9, XRCC5, NCBP3, TGS1, RPL29, ILF2, COA6, TDRD10, PRKDC, CELF4, INTS6, REXO4, PHRF1, SECISBP2, SNRPB, PTCD1, TSN, MEX3B, PPIG, RRP12, DNAAF2, MTRFR, PABPC1L2A, MRM1, RRP9, SYNE1, CAPRIN1, ENO1, PTBP2, HARS1, U2AF1L4, TRIM21, TRUB1, UNK, THUMPD2, RPN1, DNMT1, CD2BP2, ZC3HC1, HSPA8, AARS2, CPEB4, MRPL18, PES1, MAZ, MEPCE, MRPS16, YWHAG, SSBP1, RPL36AL, DARS2, CSRP1, AEN, SARNP, SNRPE, FARSA, TRMT5, REPIN1, NSUN3, RACK1, LSM10, NCBP1, ILF3, SNTB2, CRKL, PIWIL4, RRP8, AGFG1, RPL26, TOE1, DHX30, KRR1, DENR, UBE2L3, ZRSR2, RCC2, RPL18A, DUS1L, GTF3A, BCDIN3D, CAVIN1, QKI, USP36, RPL35, LARP4, TBL2, MATR3, RPL36A, LRRC47, TERT, IMP3, RBM26, AIMP1, EIF2AK1, DDX28, SAMD4B, RPS9, CHTOP, LSM2, TDRD9, MSI2, RPL23, ZFR2, CWC22, DDX42, LSM3, SEPSECS, HELZ2, TFB1M, MTFMT, TENT5A, ABT1, STN1, MRPS24, EEF1A2, H1-2, PDCD4, MAP4, DROSHA, MEX3C, UTP6, RBM17, SCG3, DAZ2, ERN2, EIF5, ZC3H6, PUS7, ELAVL1, ADAR, LSG1, RALYL, RNF17, FBLL1, PABPN1L, PHF6, TRPT1, IPO9, DDX46, GRSF1, HNRNPK, WDR5, GEMIN8, RBMXL1, UTP11, SNRNP25, DYNC1H1, ZNF239, EIF4G1, KTN1, ZCCHC14, DZIP1, ZNF622, SARS2, SKIC8, ZNF106, MRPL42, NUSAP1, MTIF3, HNRNPH2, RPS18, YWHAE, SRSF3, HNRNPUL1, DHX58, RBMXL3, SRRM4, PRKRA, FIP1L1, PURB, PNO1, AGO4, NOC4L, SAFB2, TOP1, RPL35A, SF3B2, PEG10, TUT7, MSI1, TEFM, AIMP2, FDPS, C2orf15, FTO, TBL3, API5, POLR2J, LSM14A, ADARB1, EEF1G, RNASE12, ALDH6A1, LYAR, NXT1, WDR75, SLBP, MEX3A, FASN, TENT2, DNAJC21, DRG2, DCPS, PKN2, BCCIP, PTCD2, TRIP6, DALRD3, NCBP2, DAZ4, PTBP3, DHX37, MRPL22, SMAD5, FUBP3, PRIM1, RPS24, THG1L, SSRP1, R3HCC1L, SPOUT1, BOP1, FBL, DDX17, CHERP, METTL2A, RBM47, C1QBP, GEMIN7, IFIT1, DUT, USO1, RPUSD3, SMG1, RNH1, MRPL54, CCDC47, INTS9, SHQ1, PCBP1, NOL8, DHX32, TSR2, RPL17, WDR43, EIF6, NIFK, TRMT11, FASTKD5, RBM25, DDX24, NXF2, RPL30, CLK2, WARS1, PSIP1, STIP1, ZC3H18, POP4, ANG, RPL9, EXOSC8, EDC4, RPS6, FTSJ1, CNOT1, MRPL55, CSTF3, EIF1AY, HNRNPA0, AFF3, EIF2AK2, RPUSD1, MRPL24, EIF2A, WDR83, SLC3A2, LGALS3, HNRNPC, EZH2, RBPMS2, NOL9, HTATSF1, NSUN7, RBMS1, TCERG1, TRMT1, ENDOG, DDX18, ZFP36, MRPS10, SMAD6, BZW2, TXNL4A, WDR6, RPUSD2, CEBPZ, ERAL1, EIF4H, RPUSD4, SRSF4, TTF2, DDX56, WDR46, EIF3CL, RPF1, EIF4E3, RDX, MRPS5, MRPS31, AUH, SRSF11, RNGTT, SMAD4, RBBP6, CPEB3, RTCA, WDR36, ADARB2, MRPL38, BCLAF3, FASTK, INTS12, ZFR, CELF2, TSLIG3C, HLA-A, RPS16, RBM8A, MRPL35, KIF1C, SLC16A3, PDCD7, TARBP1, ZNF346, RPL7, CHD2, MRPL44, PRPF19, LSM4, POP1, DDX21, EIF3E, VARS1, SRSF7, IREB2, HDLBP, EIF3K, WDR3, EXO1, MTO1, ANGEL2, CDC40, EIF2D, PSMD4, CNOT10, NOL6, KAT8, RPL27A, RPS4Y2, RIGI, OAS1, RPS15, HNRNPA3, MRPS27, UTP14A, FSCN1, NME1, NARS1, FXR1, FLNA, TSEN2, IGF2BP1, RBPMS, MRPL32, RTCB, RBM24, ENDOU, PLRG1, RPL15, PDIA3, PCBP2, RBM46, EWSR1, DGCR8, UTP14C, MDH2, EEFSEC, EIF5AL1, AFF4, MRPS28, URB1, SERPINH1, SRFBP1, PWP2, PAN3, SRP19, TRMT61B, IGF2BP3, SETD1B, APTX, ANGEL1, RPS21, ADAD1, CDC5L, GRWD1, HNRNPM, RNMT, THUMPD1, SEC63, NOP2, EDF1, HNRNPD, PRPF4, FUS, FCF1, NOC2L, SF3B1, ZC3H8, SF3A3, PURG, RAVER2, SUZ12, RPL12, UBE2I, ARCN1, FASTKD4, ANKRD17, EIF4A2, LONP1, MAK16, TST, RNASE4, YBX2, ALKBH5, MKRN1, MRPS6, SRSF1, EDC3, GEMIN2, RPS27L, GTPBP2, RRS1, ZCCHC3, PPIA, MKI67, PUM3, HNRNPCL1, CCDC9, MRPL46, ZMAT3, CNOT6L, DIMT1, RC3H1, RBMY1E, RBM41, WDR12, SRSF8, LSM12, IARS2, RANBP2, RPL32, RIOK3, U2AF1, MRPS17, PPP1R8, ATXN2L, INTS2, ELAVL2, CSTF2, CLK3, REXO2, SBDS, ATXN2, ZC3H13, CSTF1, SNRPB2, SNRPA1, MRPL11, NOA1, PRPF39, DDX60L, PEBP1, RAN, ENOX2, DRG1, CRNKL1, PIWIL1, RPL39L, HSP90AA1, PPIB, CAPRIN2, G3BP1, MRPS23, MRPL27, TSEN54, SRP54, DYNC1LI1, PABPN1, KRT18, RPS27, UNKL, MVP, EEF1AKMT2, TARS3, SRSF6, DDX20, FKBP4, SNRPA, TAF15, SRSF5, IFIT5, PIN4, CTNNA1, GFM1, PUF60, PRPF38B, NCBP2L, ZNF326, PRR3, HNRNPA1, MAGOHB, EEF1D, MRPL1, DIS3L, XPO5, EZR, PAIP2, RANBP6, POLR2F, HMGB1, EEF1B2, LTA4H, RPS23, AKAP8L, ELAPOR1, KHNYN, LIN28B, L1TD1, MTDH, SETX, YTHDF2, DIS3, HENMT1, YBX1, CALR3, RBM14, RPL10A, MTHFSD, SNRNP200, RNASE1, RPP38, RNPS1, TFIP11, ZFP36L1, PLD6, CELF6, IGF2BP2, PA2G4, APOBEC3C, EIF2S2, ETF1, USP10, TFB2M, MRPL20, XRCC6, ATXN1L, NGDN, UTP23, ZFP36L2, TNPO3, ATP5F1C, RAVER1, SUB1, ERI3, EIF4E1B, DHX29, RBMS3, C1D, MYBBP1A, CTU2, SMAD1, PUS10, CPSF6, CHLSN, RBM15, SYNCRIP, PTGES3, GTPBP4, RBM15B, DDX4, DHX35, YARS2, DHX9, DDX19B, RNASET2, ACIN1, CNOT6, SIDT2, DUSP11, HNRNPA1L2, ARHGEF28, EBNA1BP2, MRPL50, VARS2, TEP1, CORO1A, LSM5, RBM12B, RIOK1, ESRP2, PIWIL3, SNIP1, TSR3, CARS2, PIWIL2, GEMIN4, PURA, NXF1, CASC3, RDM1, PPWD1, ENDOV, RNASEH2C, NOCT, LUZP4, METTL14, POLRMT, DAZL, EIF2S3, MRPS26, RBMX, SRPK2, TSR1, DDX52, RBM12, AATF, GATC, KIN, KGD4, XPOT, RPL26L1, LUC7L2, LARS2, RPS2, DQX1, LARS1, EIF3D, RPS13, ISG20, ZNF768, CWC25, RRP36, RPLP0, COL14A1, SRRT, DHX8, ERI2, SFSWAP, NOP9, EIF2S1, RBM20, MRPS12, DDX39A, YWHAZ, PNN, NOL11, RNASEH1, LSM14B, DUS2, MAEL, SRSF2, SUPT4H1, RPL3, EXOSC7, TSNAX, DXO, QRSL1, RPL38, DDX31, SNW1, SMG5, MRPL52, UHMK1, ZC3H12D, TRMT112, MRPS34, TDRD7, XPO7, CCAR1, ZC3H7B, SRRM2, DDX55, HELZ, TUT1, BRIX1, RIOK2, RANBP17, ZC3H14, CNOT3, MECP2, HNRNPH1, DNAJC17, SNRPN, TRA2B, CRYZ, RBM4B, PDCD11, SF1, APEH, PRPF18, C1orf35, SMNDC1, ACO1, EXOSC9, IFI16, PPP1R10, NANOS3, CACTIN, GANAB, NUDT16L1, MRPL28, RNASEK, UTP4, PSMA6, UTP3, LSM7, DDX60, SON, RNASE10, URM1, PNRC2, EIF4ENIF1, MRRF, NOP10, CHD3, EIF1, REXO1, ZMAT5, NUDT21, SNU13, ABCE1, ANKHD1, MRPL43, FAM32A, LUC7L, FMR1, RRP1, CCDC86, SYF2, RPP25L, SNRNP70, RSRC1, HNRNPA2B1, TRNT1, FASTKD1, EIF4E, MTREX, CNOT8, TDRD3, EIF2AK4, MRPS18A, TRIM25, MRPS2, N4BP1, INTS3, SMAD7, SRSF12, IARS1, NGRN, YTHDF1, WRAP53, DZIP3, NAT10, RPS28, EIF2S3B, SSU72, PATL2, TRUB2, PAPOLG, XPO6, TDRD15, GTPBP10, NXF3, DNTTIP2, MRPS30, CISD2, EEF1A1, CWF19L2, PELO, DHX38, CTU1, PTCD3, SMG7, BMS1, MRM3, MRPL48, FSAF1, SNRPD2, TRDMT1, GPKOW, NANOS1, SUPT5H, EIF4G2, ZGPAT, MKRN2, MBNL1, RPF2, PABPC4, ELAC2, BAZ2B, SERBP1, S100A4, PDE12, GAPDH, INTS7, MRPL12, HNRNPF, INTS4, AAR2, MRPS18C, RPL23A, CMTR1, SMG6, TRMT61A, C14orf93, TDRKH, NOM1, SPEN, GTF2F1, TCF20, CARS1, ZNF638, DDX25, UPF3A, SLU7, ATP5F1A, SPATS2L, PAPOLB, NVL, MBNL2, FXR2, NDUFV3, IPO11, ZCCHC9, RPL7L1, GTPBP1, UTP20, MRPL51, TRMT13, RPL18, NOVA2, ARHGEF1, RBMY1J, DDX49, RPL10L, TRMU, PABPC4L, ZC3HAV1L, NOLC1, HNRNPLL, TRMT2B, CCDC124, SETD1A, PABPC5, MRM2, SRSF10, KRI1, ADAT1, EIF2B4, MRPL45, GRB2, EXOSC5, CLASRP, PRPF31, PELP1, RPS4Y1, PUS1, GCFC2, ANXA2, MRPL15, HMGB2, ZC3H7A, MTG1, DHX16, EXOSC1, RTN4, CELF3, PRPF3, MIF4GD, TRIT1, MPHOSPH6, MRPL40, SRRM1, RBMY1B, KMT2C, NOC3L, MARK2, EIF4A3, ZMAT2, DDX54, ELAVL4, KARS1, RPL19, DHX57, EIF5A, EMG1, QTRT1, CIRBP, RBM3, TRMT10B, ZCCHC13, SLIRP, ACAA2, PRPF40A, YTHDF3, HABP4, NOSIP, ALKBH1, GSPT1, MSL3, RPL13, STXBP1, ZC3H4, RRBP1, ENOX1, ELAVL3, RRP7A, RALY, STRBP, RPS11, MTRF1, SNRNP40, SECISBP2L, NSUN4, IPO8, RBM38, MRPL41, NUP153, KHDC1, TSFM, CNOT9, CNOT4, DDX5, DDX53, UBA1, HNRNPL, NOP53, HNRNPUL2, AKAP17A, RBM19, THRAP3, CCDC59, SRP68, MEX3D, MRPL47, DDX27, SAMSN1, DBR1, EXOG, BAZ2A, IGHMBP2, SF3B3, NANOS2, MRPL17, ZC3H10, ERI1, CELF5, PUS3, LARP7, EIF3A, PDIA4, DKC1, U2SURP, NUFIP1, PABPC1L2B, METTL25B, GPATCH1, RAMAC, TNRC6B, TWF2, INTS6L, CCDC9B, AGO2, FBXO17, STAU2, IFIT3, SUGP2, CKAP4, EEF1E1, LARP1B, EARS2, MRPL34, CCAR2, FUBP1, ALYREF, NOP14, DHX40, RBM22, EEF2, GSPT2, PRRC2A, RBM48, DDX1, HINT3, PSTK, STAU1, DND1, POLR2A, UBAP2, ZC3H3, RARS1, TRNAU1AP, IPO7, EFTUD2, DHX33, NSRP1, LRRC59, SAMD4A, RCL1, EIF2B1, DDX50, RBM7, TRAP1, MANF, MRPL14, ZNF598, TFRC, RBMY1D, DDX3Y, EPRS1, RBM34, PARP1, ISY1, CSTB, RNASEH2A, RPL13A, RNF113A, APOBEC3G, RC3H2, SART1, PIH1D2, EIF4G3, RPL22L1, PQBP1, SRP14, PUM2, BOLL, DDX10, TSEN15, EIF5B, RBM23, SNRPF, MRPS9, RPS15A, METTL16, TRIM71, AKAP1, ZRANB2, RBM44, RBM39, UBA52, RBMXL2, EIF4B, BZW1, DUS4L, PARN, RPS27A, MRPS11, ESRP1, G3BP2, GAR1, PTPN1, UTP18, HBS1L, UBAP2L, DEK, METTL3, GNL2, KNOP1, SUGP1, ACTN4, METTL5, H4C8, PNPT1, DNMT3B, RRP15, CWC27, TARDBP, LENG9, SMG8, MRPL39, CNOT2, HARS2, SNRPG, ERN1, CPSF4, NOL3, RBM11, RPS19BP1, TRMT6, INTS5, POLR2H, FARS2, DDX43, PPIL3, DDX39B, LARP1, RPP40, ZNHIT6, JAKMIP1, ADAT3, DARS1, GTF2E2, ZYX, THOC5, SRP9, PUSL1, SNRPC, APOBEC3H, EIF4A1, IPO13, USB1, PABPC3, UBFD1, DHX36, POLR2J3, BARD1, PPIL4, RPL11, RO60, DHX34, ATXN1, INTS11, SNRNP48, RBM5, SLC25A5, QTRT2, MRPL30, GUF1, TUT4, ASH1L, RTL3, TDRD1, UCHL5, RPP30, TYW2, MRPL33, RNASEL, CLK1, PARP12, ZNF579, SLC4A1AP, PTRH1, TXN, MRTO4, XAB2, SF3B5, MRPL16, CNBP, RPS12, SCAF4, PYM1, THOC6, RBM28, PPRC1, ZC3HAV1, RPL34, ADAD2, ZC3H12B, AFF1, GFM2, DHX15, LARP4B, EXOSC6, PARK7, DDX6, DAZAP1, RNASE7, PTRHD1, RPL21, EED, DNAAF6, MPHOSPH10, NAA38, RBM4, RPL22, ZCCHC17, SF3B4, YBX3, NXF2B, RP9, SLTM, RUVBL2, YARS1, LAS1L, CCT4, RPL8, NYNRIN, RPL28, PRPF40B, SMG9, ESS2, ZCRB1, POLR1G, TOP3B, DDX3X, SF3A1, RCC1L, SEC23IP, CCDC137, CNOT7, MRPS14, NUTF2, SRBD1, RIDA, WDR4, BTF3, DUS3L, RPL41, RPS14, RNASE3, NOL12, LARP6, SRA1, RSL24D1, ZCCHC8, NAA15, C11orf68, CPSF4L, POLR2G, ZFC3H1, FNDC3B, HNRNPDL, CPSF7, RBM27, HSPE1, IPO4, CWC15, ADAT2, THUMPD3, NPM3, TCOF1, LSM1, TUFM, UPF1, SUMO1, IMMT, PPHLN1, CDC42EP4, SRSF9, PCBP3, RBM18, ZC3H12A, MOV10L1, RNASE8, ZCCHC7, P4HB, NOP16, PRPF38A, HEATR1, NSUN2, BICC1, DICER1, RBM45, TIA1, NELFE, TSEN34, YRDC, DDX59, TLR8, HNRNPH3, PRORP, EIF3B, DZIP1L, RNPC3, PTBP1, AQR, GNL3L, AGO3, AFF2, EIF3G, MRPL37, SUPT16H, KHDRBS1, CALR, NAF1, NOL10, OAS3, CLP1, RPL6, SURF6, RPSA, PCF11, RBMX2, FRG1, RBMY1A1, UBTF, ZC3H15, TNPO1, LRRFIP1, POLR2K, TMSB4X, GLRX3, WARS2, MRPL13, SWT1, NAP1L4, ZCCHC24, SCAF1, CDK5RAP1, TDRD5, HLTF, SUCLG1, RBMY1F, LCMT2, THOC1, AARS1, KHDRBS2, INTS8, PRRC2B, RPS26, NXT2, PINX1, CNOT11, RUVBL1, R3HCC1, RBFOX1, FYTTD1, RPS3, RNASE2, APOBEC4, FKBP3, NARS2, CPSF2, POLDIP3, CWF19L1, DDX51, RPS10, CLK4, TRMT10C, UPF3B, EXOSC10, NOVA1, TPD52L2, TSLIG3A, TASOR, MARS2, IPO5, UTP15, KPNB1, HNRNPAB, APEX1, POLR2D, HNRNPR, SRP72, THOC3, EIF4E2, APOBEC3F, EIF3L, CSTF2T, DDX41, METAP2, NOP56, PPARGC1A, BRCA1, LGALS1, C1orf52, EIF2B3, LUC7L3, RPP21, CPNE3, WBP4, PAN2, IFIT1B, AZGP1, TARS1, LLPH, CSDC2, MRPS22, OASL, NUDT16, FAU, RPLP1, TRMT44, SAP18, PUS7L, SMAD3, MARF1, CMSS1, PARP4, YTHDC2, PATL1, CCT6A, RBM42, SCAF11, MRPS18B, ELAC1, GTPBP3, POLR1E, PPAN, PARS2, HADHB, MRPL10, EIF2B5, RBFOX2, GRN, PAPOLA, RTF1, PAIP1, RPS4X, NKRF, APOBEC2, SRPRA, MRPL9, ADD1, CPSF1, XPO1, POLR2I, SYMPK, PUM1, RPL31, HSPD1, FARSB, BST2, KHDRBS3, RPP25, ESF1, DCP2, POLR2J2, NPM2, INTS10, PABPC1, MRPS35, MRPL58, TARBP2, CPEB1, TES, CCNT2, GPATCH4, ZNF473, TRMT10A, NSA2, GPATCH8, NIP7, HSP90AB1, DIS3L2, FLYWCH2, TEX13A, SAFB, RPL4, ABCF1, MKRN3, THOC7, PRP4K, NQO1, EIF3M, TLR7, NSUN5, RPL39, MYEF2, TENT4A, MRPL21, H1-5, EXOSC4, DYNLL1, RPS3A, MRPL19, XRN1, RARS2, LSM11, SCAF8, USP39, RNASE11, RPLP2, MCTS1, RNF113B, LIN28A, MRPS21, MRPS25, PSPC1, THOC2, PHAX, ADK, RBMS2, POLR2L, MRPL49, FAM120B, DNAJC2, RBFOX3, POLR2E, NMD3, MRPL3, RPL14, RPL37A, SF3A2, RRP1B, PTGES3L-AARSD1, TNS1, SAMHD1, UPF2, SMAD9, GNL3, EXOSC2, TPT1, ALDH18A1, GNL1, MRPL2, MBNL3, SEC61B, SMN2, SUPT6H, TRIM56, RPL3L, SMN1, EIF1AX, APOBEC1, RPL5, RPS8, PNLDC1, PPIH, RPL37, NSUN6, CPSF3, FAM120A, EXOSC3, MTIF2, TENT4B, LRRFIP2, BUD13, RBM6, FAM120C, MTRF1L, XPO4, NPM1, PKM, CELF1, PPARGC1B, RPS19, RPS17, EIF3C, NFX1, SNUPN, KHSRP, PHF5A, CANX, NUP42, RPS29, RPS5, MRPL53, RSL1D1, CARHSP1, DCP1A, PRPF6, RPS7, TPR, MRPL4, EEF2K, MRPL36, NOB1, TRMT2A, PSMC1, TIPARP, PPIE, EIF3I, SART3, RNASE13, TDRD6, SKIC2, DDX47, MRPL23, TRA2A, DAZ1, PRRC2C, AHNAK, ARL6IP4, EIF5A2, HSPB1, TFAM, FASTKD2, NUCLEOLIN, RPL27, EIF2AK3, RPL36, AGO1, HNRNPU, HERC5, RPS25, PSMA1, EIF3H, RPL7A, TLR3, DMGDH, FASTKD3, LRPPRC, EIF1AD, SFPQ, BYSL, ASCC1, PABPC1L, LSM6, MOV10, POLR2B, MTPAP, SND1, RNASE6, FNDC3A, U2AF2, NR0B1, SREK1, EIF2B2, TNPO2, CPEB2
Column: Table_1.xlsx-1734_RBPs-Table_1_v1
Caption: this study was curated from Gerstberger et al. (3) and Bhargava et al. (12) (**Supplementary Table 1**)  Click here for additional data file

Paper: PMC6691814 (part 5 of 7)
